Paper: PMC10544195
Gene lists read by software from the paper's tables and supplementary files (Rummagene). Names were converted to human gene symbols, whatever the organism studied; row order is not kept.

Column: 12964_2023_Article_1297.nxml--Gene
Caption: Total RNA was extracted as previously described [20]. **1**  Primers for RT–qPCRFABP4C/EBPαFASNPPARγβ-actinSCD1ATF3UCP1Prdm16Pgc1αSCD2TLR7TLR9ID3Ccn2
Genes (9): ATF3 FABP4 FASN ID3 SCD SCD5 TLR7 TLR9 UCP1
